Gene lists read by software from the paper's tables and supplementary files (Rummagene). Names were converted to human gene symbols, whatever the organism studied; row order is not kept.

Genes (15): TP63, TNXB, CHRNA3, SEMA6D, CHEK2, RAD52, BRCA2, FRY, TERT, CHRNA5, CYP2A6, CLPTM1L, NRG1, MTAP, HYKK
Column: 13148_2020_872_MOESM1_ESM.docx-0-Table_S1_SNPs_used_to_construct_the_genetic_risk_score_summarized_by_Bosse_et_al_1_3
Caption: by the joint inclusion of pack-years, MRS, and GRS, especially for heavy smokers (Table **S3**)  Additional file 1: Table S1. SNPs used to construct the genetic risk score. Table S2. Smoking-associated CpGs used to construct the methylation risk score. Table S3. Confusion matrix for GRS, MRS, pack-years and their combination in LC risk prediction. Figure S1. Precision-recall curves for GRS, MRS, pack-years and their combination in prediction of LC incidence

Genes (60): SMIM3, SNED1, TMEM51, LIM2, ARRB1, F2RL3, NFE2L2, POLK, TNRC18, CAPZB, NOS1AP, ITPK1, SKI, MIDEAS, RARA, NFE2, STXBP4, CRTC1, NCF4, ZMIZ1, CSRNP1, GNG12, TIAM2, CDKN1A, XYLT1, AVPR1B, GPR15, AHRR, SEMA7A, ETS2, CPAMD8, ZC3H3, GFI1, GPX1, ZNF385D, EDC3, ITGAL, SDHA, HOXA7, MYO1G, ANPEP, HTT, CLDND1, PRSS23, ARID5B, ALPP, VARS1, GALNT7, PTGDR2, ATP9A, PDZD2, AKT3, LRP5, ETV6, HUS1, CBFB, MOB3A, PTK2, PPP1R15A, CPOX
Column: 13148_2020_872_MOESM1_ESM.docx-1-Table_S2_Smoking-associated_CpGs_used_to_construct_the_methylation_risk_score_summarized_by_Gao_et_al_13_3

Paper: PMC7301507
